Paper: PMC10929034
Source: Rummagene, which extracts columns of genes from supplementary tables. Genes are given as human symbols even where the study used another organism, and not in the table's order.

Column: sj-xlsx-3-ict-10.1177_15347354241237969.xls-Sheet2-JYHP_targets
Genes (196): ACACA, ACHE, ACP3, ADCY2, ADRA1A, ADRA1B, ADRB2, AHR, AHSA1, AKR1B1, AKR1C3, AKT1, ALOX5, APP, AR, ATP5F1B, BAX, BCL2, BCL2L1, BIRC5, CASP3, CASP7, CASP8, CASP9, CAT, CAV1, CCL2, CCNA2, CCNB1, CCND1, CD40LG, CDK1, CDK2, CDK4, CDKN1A, CHEK1, CHEK2, CHRM1, CHRM2, CHRM3, CHUK, CLDN4, COL1A1, COL3A1, CRP, CTSD, CXCL10, CXCL11, CXCL2, CXCL8, CYP1A1, CYP1A2, CYP1B1, CYP3A4, DCAF5, DIO1, DPEP1, DPP4, DRD1, DUOXA2, E2F1, E2F2, EGF, EGFR, EIF6, ELK1, ERBB2, ERBB3, ESR1, ESR2, F3, F7, FASN, FOS, GABRA1, GABRA2, GAS6, GJA1, GSK3B, GSTM1, GSTM2, GSTP1, HAS2, HIF1A, HK2, HMOX1, HSD3B1, HSD3B2, HSF1, HSPA5, HSPB1, ICAM1, IFNG, IGF2, IGFBP3, IKBKB, IL10, IL1A, IL1B, IL2, IL4, IL6, INSR, IRF1, KCNH2, KCNMA1, KDR, MAOB, MAPK1, MAPK14, MAPK8, MCL1, MDM2, MET, MMP1, MMP2, MMP3, MMP9, MPO, MT-ND6, MYC, NCF1, NCOA1, NCOA2, NFE2L2, NFKBIA, NKX3-1, NOS2, NOS3, NPEPPS, NQO1, NR1I2, NR1I3, NUF2, ODC1, PARP1, PCNA, PCOLCE, PDE3A, PGR, PIK3CG, PIM1, PKIA, PLAT, PLAU, PON1, POR, PPARA, PPARD, PPARG, PPP3CA, PRKACA, PRKCA, PRKCB, PRKCD, PRKCE, PRSS1, PSMD3, PTEN, PTGER3, PTGES, PTGS1, PTGS2, PYGM, RAF1, RASA1, RASSF1, RB1, RELA, RUNX1T1, RUNX2, RXRA, SCN5A, SELE, SERPINE1, SIRT1, SLC2A4, SLC6A2, SLC6A3, SLC6A4, SLPI, SOD1, SPP1, STAT1, SULT1E1, TGFB1, THBD, TNF, TOP1, TOP2A, TP53, TYR, VCAM1, VEGFA, XDH, XIAP

Column: sj-xlsx-3-ict-10.1177_15347354241237969.xls-Sheet2-overlapping_targets
Genes (167): ACACA, ACHE, ACP3, ADRB2, AHR, AKR1B1, AKR1C3, AKT1, ALOX5, AR, ATP5F1B, BAX, BCL2, BCL2L1, BIRC5, CASP3, CASP8, CASP9, CAT, CAV1, CCL2, CCNA2, CCNB1, CCND1, CD40LG, CDK1, CDK2, CDKN1A, CHEK1, CHEK2, CHRM3, CHUK, CLDN4, COL1A1, COL3A1, CRP, CTSD, CXCL10, CXCL11, CXCL2, CXCL8, CYP1A1, CYP1A2, CYP1B1, CYP3A4, DPEP1, DPP4, E2F1, E2F2, EGF, EGFR, EIF6, ELK1, ERBB2, ERBB3, ESR1, ESR2, F3, F7, FASN, FOS, GAS6, GJA1, GSK3B, GSTM1, GSTP1, HAS2, HIF1A, HK2, HMOX1, HSD3B2, HSF1, HSPA5, HSPB1, ICAM1, IFNG, IGF2, IGFBP3, IKBKB, IL10, IL1A, IL1B, IL2, IL4, IL6, INSR, IRF1, KCNH2, KCNMA1, KDR, MAOB, MAPK1, MAPK14, MAPK8, MMP1, MMP2, MMP3, MMP9, MPO, MT-ND6, MYC, NCF1, NCOA2, NFE2L2, NFKBIA, NOS2, NOS3, NQO1, NR1I2, NR1I3, ODC1, PARP1, PCNA, PCOLCE, PGR, PIK3CG, PIM1, PKIA, PLAT, PLAU, PON1, PPARA, PPARD, PPARG, PPP3CA, PRKCA, PRKCB, PRKCD, PRKCE, PRSS1, PSMD3, PTEN, PTGER3, PTGS1, PTGS2, RAF1, RASA1, RASSF1, RB1, RELA, RUNX1T1, RUNX2, RXRA, RXRB, SCN5A, SELE, SERPINE1, SIRT1, SLC2A4, SLC6A2, SLC6A3, SLC6A4, SLPI, SOD1, SPP1, STAT1, SULT1E1, TGFB1, THBD, TNF, TOP1, TOP2A, TOP2B, TP53, VCAM1, VEGFA, XDH
